Paper: PMC6029111
Source: Rummagene, which extracts columns of genes from supplementary tables. Genes are given as human symbols even where the study used another organism, and not in the table's order.

Column: 13046_2018_805_MOESM1_ESM.docx-0-Gene_name
Caption: was used as a loading control. The primer sequences are listed in Additional file **1**  Supplementary figures and tables. (DOCX 1941 kb)
Genes (6): CCNB1, PLK1, AURKB, CDC25C, FOXM1, GADD45A
